Paper: PMC8228085
Gene lists read by software from the paper's tables and supplementary files (Rummagene). Names were converted to human gene symbols, whatever the organism studied; row order is not kept.

Column: jpm-11-00469.nxml--Alleles
Caption: IL6R [rs 2228144], STAT4 [rs7574865], and TNFRSF1A [rs767455, rs1800693] were associated with anti-CCP level (**Table 4**)  Genes and loci significantly associated with the clinical characteristics of patients in the study populationDHODHMTHFRPADI4rs2240340rs11203366rs874881AMPD1HLA-B27IL23RIL2RBIL6RSTAT4TNFRSF1AIL2RAIRAK3IL4RIL4IL6
Genes (8): BTNL2, FCGR2A, IL17A, IL4, PTPN22, STAT4, TNF, TPMT
